Paper: PMC3721369
Source: Rummagene, which extracts columns of genes from supplementary tables. Genes are given as human symbols even where the study used another organism, and not in the table's order.

Column: v1.xml-Table_2-Gene_Symbol
Genes (19): ARPP21 CALML3 COL12A1 COL1A1 COL1A2 COL6A1 COL6A2 COL6A3 COL7A1 CRIP1 HBB HSPG2 KRT16 KRT6A LTF PLLP RAB25 S100A8 VIM

Column: v1.xml-Table_3-Gene_Symbol
Genes (19): AP1B1 AP2B1 CA1 CCAR1 CRP CRYBB1 CRYBB2 CRYGS HAAO HBB HNRNPH1 LCN1 MFAP4 NES PRR4 RPL12 SERPINB9 TACSTD2 UQCRC2

Column: v1.xml-Table_4-Epithelium
Genes (12): EPAS1 FGF2 INSR LEP MAPK14 NFE2L2 PPARGC1A SMAD7 SP1 TP53 VEGFA XBP1

Column: v1.xml-Table_4-Unnamed_3
Genes (11): CCN5 CEBPB CHUK CREBBP FGF2 HNF1A IKBKB MTPN MYCN SMAD7 SPDEF
